Source: Rummagene, which extracts columns of genes from supplementary tables. Genes are given as human symbols even where the study used another organism, and not in the table's order.

Genes (6): C2 C3 C4A C5 C6 C7
Column: v1.xml-Table_1-BPNa

Paper: PMC8094120
